Paper: PMC7043020
Source: Rummagene, which extracts columns of genes from supplementary tables. Genes are given as human symbols even where the study used another organism, and not in the table's order.

Column: v1.xml-Table_1-Gene
Genes (5): ATF6 DDIT3 ERN1 HSP90B1 HSPA5
